Source: Rummagene, which extracts columns of genes from supplementary tables. Genes are given as human symbols even where the study used another organism, and not in the table's order.

Genes (46): ABCA1, ADRB3, ALOX5, ATP6V1B2, CACNA1D, CSF2RA, CXCR1, CXCR2, DPYD, FAS, FKBP1A, FLT3, GART, GSK3B, GSR, HCK, HMGCR, HRH2, IFNGR1, IFNGR2, IL13RA1, IL1R1, IL6R, IMPDH1, KCNE1, KCNQ1, LCK, MAPK1, MAPK14, MGAM, MMP28, NOS3, PIK3CG, PRKCD, PTAFR, RAF1, RARG, RRM2B, SYK, TBXAS1, TLR4, TLR8, TOP2A, TXNRD1, TYMS, VDR
Column: thnov06p1792s6.xlsx-Sheet1-Unnamed_0
Caption: Table S5  Click here for additional data file

Genes (457): A2M, ABCA2, ABCD2, ABITRAM, ABLIM1, ACTR5, ADD2, ADGRG1, ADORA2A, ADPRM, AEBP1, AEN, AFF3, AGMAT, AHCY, AK4, ALG12, ALKBH7, ANKRD13A, ANKRD36B, ANKRD44, ANXA2R, APBB1, ARL10, ARMCX6, ARPC1A, ASCC1, ATF7IP2, ATP2B4, ATP6V0E2, AXIN2, B3GAT1, BACH2, BAG2, BEND5, BFSP1, BIRC3, BLNK, BLTP1, BOD1, BTBD8, BTF3L4, BZW2, C12orf42, C12orf57, C19orf53, C1QTNF6, CACNA2D2, CAMK4, CARF, CARMIL1, CCDC149, CCR7, CCR9, CD163, CD22, CD248, CD27, CD28, CD3E, CD3G, CD40LG, CD63, CD7, CD79A, CD96, CDC50B, CDK4, CDR2, CES1, CFB, CGB5, CGGBP1, CHCHD10, CHLSN, CHMP7, CLDN20, CLPP, CNKSR2, CNST, COPS3, COX6C, CREBL2, CRIPT, CRTC3, CTSE, CUTA, CXCL3, CXCR5, DAD1, DBP, DCXR, DDX54, DDX56, DGKA, DHRS3, DIAPH1, DLK2, DNPH1, DPP4, DPYD, DUSP16, EDAR, EEF1D, EEIG1, EFCAB13, EIF2S3, EIF3F, EIF4H, EMILIN2, EPHX2, ERCC6L2, ETFRF1, EXOSC5, FAM117B, FAM20A, FAM43A, FASTKD4, FBL, FCGBP, FCMR, FKBP2, FKRP, FLNB, FLT3LG, FMN1, FN1, FOXP1, FUT4, FXN, GASK1B, GCNT4, GCSAM, GEMIN4, GIPR, GMPS, GPKOW, GPR141, GPR171, GPX7, GRAP, GRAPL, GRPEL2, GSPT2, GTPBP10, H1-2, H3C11, HAPLN3, HBA1, HBA2, HEATR9, HEMK2, HHEX, HID1, HSPA1L, HSPA2, HSPB1, HYKK, ICAM2, ICOS, ID3, IKZF5, IL12RB2, IL23R, IL7R, IMP3, IMPDH2, JAKMIP1, JMY, KCNMB4, KCNQ5, KICS2, KIDINS220, KIFC1, KRABD2, KRTAP5-10, KRTAP5-9, KTI12, KYAT3, LARP4B, LAT, LCLAT1, LCMT2, LDLRAP1, LDOC1, LEF1, LEFTY2, LGMN, LGTN, LIMD2, LPCAT1, LRRK1, LRRN3, LRTOMT, LTB, LTBP3, LY9, LYPD4, LYRM7, MAL, MAML2, MAN1C1, MARS2, MCUB, MED31, METAP1D, METTL26, METTL4, METTL5, MFNG, MFSD6L, MLLT3, MMACHC, MMP28, MOB4, MOCS3, MPI, MRM1, MRPL35, MRPL53, MRPL55, MRPL57, MRPS24, MRPS30, MYBBP1A, MYG1, MZT2A, MZT2B, N4BP2, NAP1L3, NAXE, NBEA, NBPF11, NBPF15, NCKAP1L, NCOR2, NDUFA2, NELFA, NELL2, NF1, NKRF, NOA1, NOG, NOSIP, NOXRED1, NR1D1, NRIP2, NT5E, NTRK1, NUDT4, OBSCN, OCIAD2, OR5C1, OXNAD1, P2RX5, PAQR8, PATL2, PCED1B, PDE7A, PDE9A, PGBD4, PIANP, PITPNC1, PKIA, PLEKHB1, PLPP1, PLSCR3, PMPCB, POLD2, POLR2F, POLR3E, POLR3K, POU5F1, PPARD, PPP3R1, PRDX2, PRSS23, PSG4, PSMC3IP, PTGER2, RAB39B, RACK1, RAD54B, RAP1GAP2, RASGEF1A, RASGRF2, RBP5, RCAN3, RCCD1, RDH10, RETREG1, RHOH, RIMBP3, RIMBP3C, RNASEH2C, RNF217, RNF4, ROBO1, RPL10, RPL10A, RPL12, RPL13A, RPL15, RPL18, RPL18A, RPL23A, RPL36, RPL38, RPLP0, RPLP2, RPP21, RPP40, RPRD2, RPS15, RPS16, RPS2, RPS4X, RPS5, RPS6, RSL1D1, RTL5, SASH1, SATB1, SATB2, SCD5, SCMH1, SCML1, SEC14L2, SERF1A, SGF29, SGPL1, SGTA, SH2D3A, SHISAL2A, SHLD1, SINHCAF, SIRPG, SKA3, SLC15A4, SLC25A6, SLC38A1, SLC47A1, SLC4A10, SLX4, SMN1, SNX18, SNX21, SNX30, SPG11, SPIB, SPMIP4, SPON1, SPOP, SPTBN1, SRSF6, SSBP2, STK17A, SUPT3H, SUSD3, SYNE1, TAF4B, TCF7, TDP1, TESPA1, TET1, TFAP4, TGFBR1, TGIF2, THNSL1, TIMD4, TK2, TM4SF19, TMEM106B, TMEM120B, TMEM156, TMEM177, TMEM181, TMEM204, TMEM223, TMTC2, TNFRSF10D, TRABD2A, TRAT1, TRDMT1, TREX2, TSPAN15, TTC24, TUBB2A, TUT4, TXNL4B, TYW1, TYW2, U2AF1L4, UBA52, UBASH3A, UBE2G2, USP44, VCAN, VSIG1, WDR75, XRCC1, YAE1, YIF1B, ZBTB25, ZBTB26, ZBTB39, ZDHHC6, ZEB1, ZEB2, ZFP3, ZFP62, ZFP82, ZIK1, ZMAT1, ZNF101, ZNF121, ZNF14, ZNF141, ZNF155, ZNF211, ZNF24, ZNF253, ZNF256, ZNF257, ZNF268, ZNF280D, ZNF382, ZNF383, ZNF391, ZNF486, ZNF506, ZNF507, ZNF510, ZNF514, ZNF548, ZNF550, ZNF573, ZNF585A, ZNF594, ZNF614, ZNF675, ZNF681, ZNF708, ZNF737, ZNF75A, ZNF785, ZNF793, ZNF84, ZNF844, ZNF880, ZNF90, ZNF91, ZNRD2, ZRANB3, ZSWIM1, ZZEF1, ZZZ3
Column: thnov06p1792s4.xlsx-Sheet1-Unnamed_2
Caption: Table S3  Click here for additional data file

Genes (732): ABCA1, ABCE1, ABHD4, ABHD5, ABLIM1, ACAD9, ACOX1, ACP3, ACSL1, ACSL3, ACSL4, ACTB, ACVR1B, ADAM19, ADRB3, ADSL, AFG2B, AGMAT, AGO4, AHRR, AIM2, AK5, AKIRIN2, ALDH18A1, ALOX5, ALPK1, ANKEF1, ANKIB1, ANKRD13A, ANO10, ANPEP, ANTXR2, APAF1, APBB1, APH1B, APLP2, APMAP, APOBEC3A, APOL1, APOL2, AQP3, AQP9, AREL1, ARHGAP19, ARHGAP25, ARHGAP26, ARHGAP27, ARHGDIB, ARHGEF11, ARL11, ARPC5, ARSB, ASPRV1, ATL3, ATP11A, ATP6AP2, ATP6V0A1, ATP6V0E2, ATP6V1A, ATP6V1B2, ATP7A, ATXN1, AVIL, B4GALT5, BACH1, BCL11B, BCL2L11, BCL6, BEST1, BICD2, BIN1, BLTP1, BMAL1, BMX, BOP1, BROX, BST1, BTN2A1, BTNL8, BUB1, C1RL, C3orf62, CAB39, CACNA1D, CALCOCO2, CAMK1D, CAMKK2, CAPNS2, CARD6, CARD8, CASS4, CCDC125, CCDC91, CCNG2, CCPG1, CCR6, CCR7, CD28, CD300A, CD300LF, CD302, CD46, CD55, CD58, CD9, CD93, CDC25B, CDK14, CDK5RAP1, CDKL5, CEACAM4, CEBPA, CEBPD, CELF2, CENPN, CEP19, CEP63, CERT1, CFAP45, CFAP58, CFAP92, CFLAR, CHIC1, CHIC2, CKAP4, CLCN4, CLEC4E, CLMB, CMTM1, CMTM2, CMTM6, CNEP1R1, COP1, COPS8, CORO1C, CPD, CPEB3, CPQ, CPSF6, CRISPLD2, CRK, CSF2RA, CSGALNACT2, CTNNA1, CUEDC1, CXCR1, CXCR2, CXorf38, CYP4F3, CYRIA, DAPK2, DCAF4, DCP2, DCTN4, DENND3, DGKG, DHRS7B, DHRS9, DHTKD1, DIP2B, DIPK1A, DMXL2, DNAJB6, DNAJC3, DNTTIP1, DOCK5, DOCK8, DOK1, DOK3, DPYD, DRAM1, DRC8, DUSP6, DYNLT1, DYSF, EAF1, EEIG1, EGLN1, EIF1AX, EIF5AL1, ELF2, ELMO2, ELOVL5, EN2, ENTPD1, EPG5, EPHB1, EPS15L1, ERLIN1, ESS2, ETV6, EVI2B, EVL, EXOC6, EXOSC2, F11R, FAM149B1, FAM174A, FAM199X, FAM8A1, FAR2, FAS, FBXO38, FCAR, FCGBP, FCGR2A, FCGR3A, FCHO2, FCMR, FCRL5, FES, FGD4, FGL2, FHIP1A, FHIP2A, FKBP14, FKBP1A, FLT3, FLT3LG, FNDC3B, FOXM1, FPR1, FRAT1, FRAT2, FRY, FUT8, GAB2, GADD45A, GALNT7, GART, GBE1, GBP2, GCA, GCM1, GIT2, GK, GLIPR2, GLT1D1, GNS, GPR107, GPR18, GRB10, GRB2, GSK3B, GSN, GSR, H2BC14, H3-3A, HAL, HAPSTR1, HCK, HERC3, HHEX, HIPK3, HK2, HLA-E, HLA-F, HMGCR, HNRNPLL, HRH2, HSD17B11, HSPA1A, HTATIP2, ICOS, IDS, IFNGR1, IFNGR2, IFRD1, IGK, IGLL5, IGSF6, IKBIP, IL10RB, IL13RA1, IL18R1, IL1R1, IL1R2, IL1RAP, IL6R, IMPDH1, INKA2, INPP5A, INTS7, IPMK, IRAK3, IRF1, IRF2, ISCA2, ITGB2, ITGB3BP, ITGB7, ITM2B, ITPRID2, ITPRIP, ITSN2, JAML, JCHAIN, JDP2, JMY, KBTBD7, KCNE1, KCNE3, KCNJ15, KCNQ1, KCTD20, KCTD21, KDM6A, KIAA0040, KIAA0232, KIAA0319L, KIAA0513, KIAA0825, KIDINS220, KIF11, KIF13A, KIF1C, KIF27, KLF12, KLF6, KLHL21, KLHL3, KLHL8, LAMP2, LASP1, LATS2, LCK, LCP1, LEF1, LETMD1, LHFPL2, LILRA1, LILRA2, LILRA3, LILRB3, LILRB5, LIPN, LMAN1, LMF1, LMO2, LONRF1, LPCAT2, LPGAT1, LPP, LRCH3, LRRC4, LRRC57, LRRFIP1, LRRFIP2, LRRK1, LRRK2, LRRN3, LSMEM1, LY9, LYST, MACROH2A1, MAEA, MAL, MAML3, MAN1B1, MAN2C1, MANBA, MANSC1, MAP1LC3B2, MAP3K3, MAP3K5, MAP3K8, MAPK1, MAPK14, MBOAT1, MBP, MCL1, MCTP1, MCTP2, ME2, MEFV, MEGF9, METRNL, METTL2B, MGAM, MICU1, MID1IP1, MINDY1, MLF2, MLKL, MLLT11, MME, MMP28, MNDA, MPZL2, MPZL3, MRPL38, MRPS16, MSL1, MSRA, MSRB1, MTARC1, MTF1, MTFMT, MTHFS, MTMR10, MTMR3, MXD1, MXD3, MYC, MYD88, MYLIP, NAB1, NABP1, NAP1L4, NCAPG, NCF2, NCF4, NCOA1, NCOA2, NDEL1, NEDD9, NEIL3, NEK6, NELL2, NFAM1, NFIL3, NHSL2, NIBAN1, NICN1, NIN, NIPAL3, NLGN3, NLRC4, NLRP12, NMNAT1, NOG, NOP14, NOP53, NOS3, NOSIP, NPL, NPTN, NRBF2, NRDC, NSFL1C, NSUN7, NT5C2, NUMB, NUP210L, NUP43, NUP58, OR2T8, OR52K1, ORAI2, OSBPL11, OSBPL2, OSTF1, OTUD1, PACSIN2, PAICS, PAK1, PAM, PANK2, PARP8, PCGF6, PDK3, PEAK3, PELI1, PELI2, PFAS, PFKFB2, PFKFB4, PGM2, PHC2, PHTF1, PIGU, PIK3AP1, PIK3CG, PILRA, PIP4P2, PKP2, PLAGL1, PLAUR, PLBD1, PLCG1, PLD1, PLXDC2, PLXNC1, POLD2, POLR1C, POLR1E, PPM1F, PPP1R12B, PPP1R14B, PPP1R3B, PPP4R1, PRCP, PRDM5, PRIM2, PRKAR1B, PRKCD, PRMT1, PSTPIP2, PTAFR, PTPN12, PTPRE, PTPRJ, PTTG1IP, PTTG2, PXK, PYGL, QKI, QPCT, QSOX2, QTRT1, RAB11FIP4, RAB2A, RAB31, RAB33B, RAB3D, RAB5C, RAF1, RALB, RALGAPA2, RARG, RASGRP4, RASSF2, RBCK1, RBM47, RBP7, RBPJ, RCBTB2, RCL1, RCOR1, RDH14, RELT, REPS2, RETREG1, RHBDD1, RHOA, RILPL1, RILPL2, RIPK2, RIPOR2, RNASEL, RNF130, RNF135, RNF144B, RNF145, RNF149, RNF24, RNF41, ROBO1, ROPN1L, RP2, RPS6KA1, RPS6KA5, RPSA, RRAGC, RRM2B, RSPH3, RTF2, RTN2, RTN4, RYBP, S100A6, SAP30L, SBF2, SDCBP, SDF2, SEMA4D, SERPINA1, SH3BP2, SH3GLB1, SIDT1, SIGLEC9, SIPA1L1, SIRPA, SIRPB2, SIRPD, SIRPG, SLA, SLC15A3, SLC15A4, SLC16A5, SLC17A5, SLC22A15, SLC22A4, SLC25A42, SLC25A44, SLC31A2, SLC37A4, SLC40A1, SLC5A3, SLC5A6, SLC6A6, SLC9D1, SMAP2, SMCHD1, SMNDC1, SMPDL3A, SNAI3, SNAP23, SNX10, SNX11, SNX18, SNX27, SNX30, SOD2, SORT1, SOWAHD, SP4, SPAG9, SPART, SPPL2B, SPTBN1, SPTLC2, SQOR, SRPK1, SRPK2, SSH2, ST3GAL2, ST3GAL6, ST6GALNAC2, ST8SIA4, STS, STX3, STX6, STXBP5, SUDS3, SULF2, SUSD6, SYK, TACC1, TADA2B, TAF4B, TAGAP, TAGLN2, TARBP2, TBC1D1, TBC1D2B, TBCK, TBL1X, TBXAS1, TC2N, TCF7, TDP2, TET1, TFAP4, TFEB, TFRC, TGFA, THEMIS2, THOC3, TIMM23, TIMP2, TIRAP, TKT, TLE5, TLR2, TLR4, TLR6, TLR8, TM6SF1, TM9SF2, TMCC3, TMEM106B, TMEM140, TMEM154, TMEM18, TMEM252, TMEM33, TMPPE, TNFRSF10C, TNFSF10, TNFSF14, TNPO3, TOP2A, TOR1AIP1, TOR1AIP2, TP53BP2, TPM3, TPRG1L, TPST1, TPX2, TRABD2A, TRAFD1, TRAP1, TSEN34, TSG101, TSHZ3, TSPYL1, TTC3, TUT7, TXNRD1, TYMS, UBE2B, UBE3A, UBIAD1, UBN1, UBQLN4, UBR2, UBXN2B, UIMC1, USP3, USP4, UTP4, VAMP3, VAV3, VDR, VMA12, VMP1, VPS52, VPS8, WBP1L, WDFY3, WWC3, YIPF1, ZBED1, ZBTB18, ZBTB34, ZDHHC7, ZFYVE16, ZNF101, ZNF200, ZNF217, ZNF281, ZNF438, ZNF48, ZNF516, ZNF594, ZNF652, ZNF710, ZNF827, ZSCAN12, ZSWIM6, ZZZ3
Column: thnov06p1792s5.xlsx-Sheet1-Unnamed_2
Caption: Table S4  Click here for additional data file

Paper: PMC4997237
